Paper: PMC3582589
Source: Rummagene, which extracts columns of genes from supplementary tables. Genes are given as human symbols even where the study used another organism, and not in the table's order.

Column: 1472-6793-12-10.nxml--Gene_symbol
Caption: activated channel (KCNMA1), which could be involved in K+ cell output (Tables 1 and **3**)  Primers used for RT-PCR and qRT-PCR of ion transporter genesTPRV6CALB1ATP2A1ATP2A2ATP2A3ITPR1ITPR2ITPR3RYR1ATP2B1ATP2B2ATP2B4SLC8A1SLC8A3SCNN1ASCNN1BSCNN1GATP1A1ATP1B1SLC4A4SLC4A5SLC4A7SLC4A9SLC4A10KCNJ2KCNJ15KCNJ16KCNMA1CA2CA4CA7SLC4A8SLC26A9ATP6V1B2CFTRCLCN2CLCN5
Genes (36): ITPR3, CLCN2, ATP2B1, CFTR, CA2, SCNN1A, SLC4A8, CLCN5, KCNJ15, ATP2B2, ATP2A2, SLC4A9, RYR1, SLC8A1, CA4, SCNN1G, ATP2A3, SLC4A4, SLC8A3, ATP6V1B2, SLC4A5, SLC26A9, ITPR2, SLC4A7, ATP2A1, ATP2B4, KCNJ16, ITPR1, CALB1, SLC4A10, KCNJ2, CA7, SCNN1B, ATP1A1, KCNMA1, ATP1B1

Column: 1472-6793-12-10-S1.docx-0-Gene_symbol
Caption: duodenum and kidney and in muscle where no trans-epithelial ion transfer occurs (Additional file **1**)  Additional file 1: Table 1RT-PCR of the candidate genes potentially involved in ion transfer in four secreting tissues and in muscle  Click here for file
Genes (37): TRPV6, CLCN5, CLCN2, ATP2A2, SLC4A9, RYR1, SLC4A10, KCNMA1, CA2, ATP2B2, SLC4A4, ITPR3, ITPR2, ATP1B1, CA7, KCNJ16, SLC8A3, SCNN1A, ATP6V1B2, CFTR, SCNN1G, ATP2B4, KCNJ15, CALB1, SLC26A9, SLC8A1, SCNN1B, ATP1A1, SLC4A5, SLC4A7, ATP2A3, KCNJ2, SLC4A8, ITPR1, ATP2B1, CA4, ATP2A1
